Source: Rummagene, which extracts columns of genes from supplementary tables. Genes are given as human symbols even where the study used another organism, and not in the table's order.

Genes (13): MPL TERT GATA1 RUNX1 DDX41 SAMD9L CSF3R ANKRD26 TET2 TP53 ETV6 SAMD9 GATA2
Column: JHA2-6-e70206.nxml-TABLE_1-Gene_of_interest_GOI

Genes (5): GATA2 RUNX1 TP53 KRAS DDX41
Column: JHA2-6-e70206.nxml-TABLE_3-Gene

Genes (197): IL7R DDX41 EGFR U2AF1 CDKN2A SMC1A FANCI MYD88 DHX15 GATA1 DDX4 USP7 LEF1 SF3B1 ETNK1 CDKN2C MED12 NPM1 TBL1XR1 ROBO1 ARID1A STAT5B RHOA GNAS SUZ12 CDKN1B PHIP TP53 RPL5 CSF1R MYC DNM2 PHF6 PIK3CA JAK2 CTCF TOX FLT3 DDX23 UGT1A1 PLCG2 ATRX IDH2 ZBTB33 NOTCH2 SH2B3 DKC1 EBF1 SMARCA4 ARHGEF10 ABRAXAS1 SETD2 BAP1 IKZF1 JAK3 RPL10 EP300 DDX54 CEBPA SBDS SETDB1 DICER1 MYB SETBP1 MPL SPRED2 GFI1 BCL10 NRAS CCND3 USP9X INO80 NFE2 CHEK2 PTPRF UBA2 STAG2 USH2A CYP2D6 STAT3 DNMT3B EZH2 FBXW7 DNMT3A PPM1D SF1 PRPF40B RB1 WT1 ABL1 ZEB2 TERT CSF3R SRCAP ASXL2 SRP72 HIPK2 ROBO2 NF2 STAT5A NFE2L2 PTPN11 BCOR H3-3B DDX3X PIK3R1 CBLB CBL IRF8 KIT YLPM1 SAMD9 TPMT SAMD9L BRCC3 NT5C2 TRRAP RPL22 NIPBL RUNX1 HRAS AKT1 SMC3 RIT1 ALK KDM6A ARID2 CTNNB1 BTK KMT2A RASGRF1 BCORL1 DCC IRF1 GATA2 CHD4 FGFR2 PIK3CD NXF1 BCL2 TET2 SMG1 NOTCH1 CNOT3 GNB1 JARID2 CDKN2B BRAF RAD50 ANKRD26 CDK4 STAG1 ASXL1 U2AF2 CSNK1A1 JAK1 NUDT15 NSD2 KMT2C RAD51 MYCN PAX5 CUX1 ZRSR2 IRF4 ETV6 RRAS SF3A1 SRSF2 ZNF318 PTEN CALR KDM5C KMT2D IDH1 CXCR4 ZBTB7A KRAS GIGYF2 BTG1 NF1 PRPF8 DPYD PRPF40A RAD21 CREBBP RAC1 LUC7L2 SAMHD1 CSF2RB H3-3A DHX33 MGA EED ZMYM3 CRLF2 PDGFRA
Column: JHA2-6-e70206-s002.xlsx-Gene_content-Gene

Genes (14): ETV6 RUNX1 GATA2 TET2 DDX41 CEBPA PTPN11 CSF3R TP53 NF1 MPL CBL KRAS NRAS
Column: JHA2-6-e70206-s001.xlsm-Variant_Directory-Unnamed_2; JHA2-6-e70206-s001.xlsm-Summary-Patients_n_with_pathogenic_or_likely_pathogenic_variants_in_each_GOI

Genes (5): CEBPA TET2 MPL TP53 RUNX1
Column: JHA2-6-e70206-s001.xlsm-Variant_Directory-Unnamed_6

Paper: PMC12707176
